Source: Rummagene, which extracts columns of genes from supplementary tables. Genes are given as human symbols even where the study used another organism, and not in the table's order.

Genes (40): RSPO1 CLEC2B B4GALT1 ADAMTSL1 PTN IL15RA KLK10 MYL6B CHRDL1 DCLK1 EPHB6 KLK14 SEMA4B CCN5 SCARF2 VWC2 ROR2 NBL1 TNFRSF11B EPHA1 FLRT2 MYL3 HSPB6 WFDC2 MAT2B CPLX2 TFF3 FSTL3 CMPK1 GDF15 SPINK7 IL2RB NRXN3 TAGLN TREM2 PIANP LEFTY2 IGFLR1 CD46 DSC2
Column: media-11.xlsx-ST_9-Supplementary_Table_9_Proteomic_correlates_of_iLGS_stratified_by_gender
Caption: Among these 40 proteins, 30 were associated with chronological age among female Ashkenazi Jews47 (**Supplementary Table 9**)

Genes (49): YIPF1 SIRT3 SNRNP27 PTPRD BET1L TIPARP NLRP6 PNKD STIM1 RIC8A ANAPC2 ARPC2 PEF1 IFT25 MXD1 ANXA4 HCRTR1 SCGB1C1 SLC37A4 DIO1 MED21 UAP1L1 HMBS GPD2 STAT4 PSMD13 MYO1B RNF26 SLC12A2 GUCY2D TPRN CCDC170 TMBIM1 LSAMP IFITM3 AAMP MTMR12 CSF1R VPS11 HINFP FBN2 TMEM203 GPBAR1 TIFA SAPCD2 SSNA1 GMCL1 CYSRT1 MAN1B1
Column: media-4.xlsx-Sheet1-Unnamed_8; media-4.xlsx-Sheet1-Unnamed_9
Caption: to intronic and intergenic regions, and 20 variants tagging expression Quantitative Trait Loci (eQTL) (**Supplementary Table 2**)

Genes (27): TLE3 PTPRD FAM241A LDLR TIPARP CSF1R NAT2 YIPF1 CPA6 VPS11 COL16A1 PNKD FBXO16 ZFR ALOXE3 SSNA1 AOX1 GMCL1 COL23A1 PSG11 DCPH1 SIRT3 NR4A2 MYO1B HDGFL1 LPA STIM1
Column: media-3.xlsx-ST_1-Unnamed_9
Caption: lead SNPs at the genome-wide significance threshold (P < 5E-8) (Supplementary Figure 2 and **Supplementary Table 1**)

Paper: PMC10760260
